Paper: PMC4342828
Gene lists read by software from the paper's tables and supplementary files (Rummagene). Names were converted to human gene symbols, whatever the organism studied; row order is not kept.

Column: 12864_2014_1211_MOESM3_ESM.xlsx-eQTL_SigGeneTable-Gene
Genes (225): DDTL, SNAP29, ATP5MK, CRIPT, TYW2, ZNF266, LACTB2, SLC39A8, HLA-DQA1, NSFL1C, IRF5, IRAG1, ZHX2, PILRB, HMBOX1, MED4, ODF2L, CCT8, ZNF85, IPO8, UBAP2L, SOS1, SHMT1, GNB1L, MYOM2, CAT, RSPH3, ZNF287, MTRR, TMEM176A, WAC, STAT6, ERAP2, INPP5E, RNF167, WDR6, SVBP, TEKT3, CYP4F8, ABHD12, CARD8, SAC3D1, KCTD10, GSTT2, CSTB, MIX23, PIGM, RBL2, KLHL9, NICN1, MAN2C1, SPSB2, PIGP, SCYL3, RBMS2, NKX3-1, TFG, CBLN3, SF1, NOP10, QDPR, DNAJC15, WARS2, VASH1, ANKDD1A, CPA5, CACNA2D4, DHX36, AMFR, RABEP1, HOXB2, HLA-DRB5, CAMKK2, PEX5, DDT, RASEF, CPNE1, BTN3A2, ATP13A1, FAHD1, ENC1, SEMA4G, ERP27, LPCAT2, DPYSL4, SLC41A3, CEBPD, CENATAC, TACSTD2, NSA2, RPF2, SLC22A16, STEAP4, CLEC2B, NPHP3, TFCP2, WDR48, USP36, RPL22L1, SMC6, ALG11, NANP, BARD1, PEX6, CBS, CD96, LRRC58, GAPT, PPIL3, AKAP10, COMMD2, ITPRIPL2, GPATCH4, CWF19L1, CRYZ, TAPBPL, XYLT1, AS3MT, SPATA20, RNF181, METTL27, MAP3K2, SIRAL2, EIF6, RPS20, C4BPA, EEF1G, CHURC1, ZNF124, RPL36AL, GSTM3, CLEC4C, MRPL20, STYXL1, PAM, POLR2J, DYNC2I1, OPTN, TMEM25, DDX11, ZFP14, MICB, WDR41, NTAQ1, UROD, NSUN2, SLC25A24, HFE, DGKI, AZIN1, TIMM10, ANAPC13, RBPMS2, ZFP90, GBP3, ESPNL, SPRED2, TOMM5, TRAPPC4, PSMB9, XRN2, ACTA2, ENTPD4, FAM167A, GRINA, TRIM4, MRPL21, FGD2, VAV3, ENOSF1, BRWD1, TUFM, PRKAR1A, GOLGB1, DOHH, HPX, SUPT3H, KRTAP7-1, RPS26, FAM149A, ZSWIM7, VRK3, HSD17B12, DUS3L, RPS23, CHI3L1, EIF5A, MFF, DGKQ, ADHFE1, AAGAB, RPL14, INTS6, FOXRED1, PGGHG, TMEM107, NME7, CEP192, VSTM1, CHST13, TUBB2A, CPEB4, SPCS1, TMEM128, SYS1, ERMAP, TSTD1, NUDT2, LCLAT1, TRIP10, DCTN5, VAPA, KTN1, SFXN4, ZRANB1, RRM2B, CLEC12A, FAM174A, NFXL1, NAPRT, KLHDC10, THG1L, DNLZ, ICE2, PNN

Column: 12864_2014_1211_MOESM1_ESM.xlsx-BloodTransTable-gene
Genes (154): MT3, REEP1, RAB11A, SOCS1, ARHGEF10, CDY1B, GPRC5D, TK1, DLC1, PLAAT4, SLIT2, PFKFB2, SIRAL2, UBD, DLX5, MAOA, PHLDB1, PDZD8, FAH, SPACA3, MICAL2, TXNDC5, HIPK3, PRR12, VNN1, ARG1, ITGB3, KRTAP19-6, TFF3, RETN, GSN, EIF5AL1, ZNF608, LRP3, PPP2R5B, FOXC1, ARHGAP5, HLA-C, MUTYH, LAIR2, STAT2, DZIP1, GUCY1A1, ETS2, ARRDC1, KCNA1, ABCG1, DEFA4, ECHDC3, IKZF4, TAF3, CXCL5, TMEM119, AHSA1, ESPN, PRKAR1A, CCL23, SCGB3A1, CD38, MAL, PRSS33, PGM5, RAB40A, CD177, OSBPL1A, GLDC, CDS1, MTMR10, ODAD3, ITGA2B, LEF1, MAPK8IP1, PLA2G4C, PVALB, MYL9, MLX, ATP6V1H, DMRTA2, ZNF747, CD163, UTP4, C4BPA, AZU1, GLYATL2, CD96, NKX3-1, ZNF101, GLIPR1L2, MPZL1, CMBL, FAM81A, CLRN2, NKAIN3, CLEC4E, ATP6V1E2, DEFB123, ASH1L, ASAP2, CXCL10, TTYH1, SKAP1, RAB17, COL5A2, TLR2, ACTR2, PJA2, CABP5, RPL22, UTS2, H2BC21, ABCB9, HLA-G, SSR1, CLIC5, GLDN, STAG3, CEACAM6, COL9A2, TIAM2, OLFM4, RTP1, HLA-DRB1, RAVER2, TGM3, RGS20, UBE2G1, SLC6A6, HBA2, OMG, ADORA3, TRIM48, ZIC2, CASP5, FAR2, DHX58, PTTG1, PTGS1, CTDSPL, MSLN, SAP30, ATP5MK, SPTA1, OLAH, DAAM2, RSAD2, LINGO2, RNF182, TPST1, SLA, IRS2, PLAAT2, TEKT5, RHD, MAP7

Column: 12864_2014_1211_MOESM1_ESM.xlsx-DuraTransTable-gene
Genes (176): ADAMTS9, HLA-DRB1, SORD, KCNJ13, SP5, MAPK4, MAFF, COX8A, EDNRB, CLEC12A, SERPIND1, DGKB, ASTN2, CBX4, PJA2, ART5, RANBP3L, CA8, ALKBH2, POP1, PRKAG2, TF, HBZ, FOXQ1, AKR7A2, SLC6A20, SCG2, CDH10, SACK1D, IQCN, H3C10, PRND, GRP, ACSS1, TM7SF2, IL1R2, PAQR8, AIFM3, TMEM45B, PGLYRP1, IFIT3, EPB42, TAC1, CHP2, NENF, LCNL1, DNAJA1, GABRD, CD163, VCF1, ARNT2, CCDC81, SLC6A12, SNTA1, WNT4, TTLL7, COCH, RRBP1, POMC, ABCD1, PARP1, TNMD, SLC2A1, MAPK8IP1, FOLR3, DLK1, CIDEC, CERK, SLC6A13, GRM3, TNFAIP3, SLC7A5, TBC1D19, SLC7A11, ODAD3, SYTL4, ZNF747, CDC42SE1, KTN1, IGFN1, CLC, CIAO3, NXPH2, SLC25A25, ATP1A3, SPRED2, RPRML, SLC13A3, ASCC1, SH3KBP1, NAV1, SLC1A3, STXBP6, ITLN1, KLHL1, SPP1, BRINP3, CPNE9, JCHAIN, SLC41A1, PRKAR1A, MORF4L2, KCNT1, ADORA2B, SPDYA, BMP7, TP53I11, ACP5, CILP, HPCAL4, TNFSF4, MYL4, NNAT, LAIR2, SLC26A7, SAMSN1, SLC16A6, PRODH, GAS2L1, MCAM, SLC22A8, ZNF10, HBD, CST1, PVALB, SLC22A2, PITX1, CTLA4, TBC1D10B, BCAT2, ACTA1, RGS16, PMP2, CA1, PPP1R1B, OR2M5, NLRP3, ASPA, TUBA3D, SLC13A4, GPR83, TNNT3, NPM2, SLC9A2, LACTB, RFC1, HPR, PSG7, ARHGAP10, SLC22A6, IGSF8, HBA2, KRT17, TNNT2, FAM53C, GOT1, RNF141, LILRA3, ALDH1L1, CCN5, OR52J3, TTR, SMTNL2, KCTD12, GADL1, C1QL4, MARVELD3, CD200, TUBB, INCENP, IL6, EIF4H, EPYC, ESS2, ARG1, RPS20
